Paper: PMC10709610
Source: Rummagene, which extracts columns of genes from supplementary tables. Genes are given as human symbols even where the study used another organism, and not in the table's order.

Column: 41420_2023_1696_MOESM2_ESM.xlsx-Supplementary_Table_S3-miR-96-5p
Caption: Previously, we generated DCT resistant (DCTR) PCa clones from both an androgen-dependent (22Rv**1**)  Supplementary Tables
Genes (55): ATXN1L, ATXN1, TP53INP1, MOXD1, NOTCH2, ZYX, FOXO1, GTF2A1, EEF1A1, HNRNPA1, KRAS, DDAH1, RELA, CTSB, ACTN4, PODXL, ITPR3, MGST1, ZFP36L1, XIAP, ARHGEF2, PFN1, PON2, IL31RA, DDIT3, IGF1R, PPP1R12A, REV1, KDM5A, EFNB2, APPL1, TAOK1, TIMP1, S100A16, MITF, RASA1, FOXO3, SNAI2, PRKCE, ACY1, ZMIZ1, HMGCS1, SH3BGRL3, ALKBH5, SPPL2A, CDKN1A, CPE, DYNC1H1, CDON, OTULIN, FLII, GSK3B, PGAM1, CAMTA1, YWHAG

Column: 41420_2023_1696_MOESM2_ESM.xlsx-Supplementary_Table_S3-miR-183-5p
Caption: Previously, we generated DCT resistant (DCTR) PCa clones from both an androgen-dependent (22Rv**1**)  Supplementary Tables
Genes (76): NFIL3, DBT, ARF3, UVRAG, SUCO, SPPL2A, MIPOL1, PPP2CB, USP19, RPL23, LARP1, TMEM170B, GSK3B, USP22, NOTCH2, AKAP13, BMERB1, PHF14, MORF4L1, FOXO1, ITPKB, BTRC, HYOU1, DOCK1, IGF1R, UQCRC1, FNTB, TWNK, ITGA5, ACY1, RACK1, WNK1, MDM4, SLC5A3, SNAI2, SMG1, YY1, TNRC6B, ZFP36L1, ABRAXAS2, PDCD4, TEX9, DDAH1, FBXO32, KIF2A, SERF1A, ERBIN, CTSB, HIPK2, UBE2Z, SENP1, RC3H2, STK40, ZC3H18, PDCD6, EIF4A2, KRAS, MPRIP, RTN4, RDH11, NR3C1, HINT1, MRTFB, NIPBL, NEO1, INSIG1, UCHL3, THOC2, TXNIP, XIAP, RPS15A, HLA-A, TMED7, GATA6, AKAP12, USP8

Column: 41420_2023_1696_MOESM2_ESM.xlsx-Supplementary_Table_S3-miR-210-3p
Caption: Previously, we generated DCT resistant (DCTR) PCa clones from both an androgen-dependent (22Rv**1**)  Supplementary Tables
Genes (24): UBA1, BNIP3, MID1IP1, EFNA3, ACVR1B, NIPBL, MIB1, MRE11, IGFBP3, DDAH1, DOCK7, PKIA, ELK3, CDK10, XPA, HMGCS1, SDHD, CHD9, ISCU, HOXA3, INSIG1, MITF, RPL22, PTPN1

Column: 41420_2023_Article_1696.nxml--Targets
Caption: Methods. We selected the targets belonging to the pathways with p-adjust < 0.05 (Fig. **2**)  List of selected sDCTR-miRNAs validated targetsFOXO3CDKN1APPP1R12ADDIT3TIMP1PDCD4PPP2CBPPP2R4AKAP12MORF4L1TMEM170BTXNIPBNIP3IGFBP3CDK10SDHDISCUFOXO1ZFP36L1INSIG1
Genes (20): ZFP36L1, IGFBP3, FOXO1, MORF4L1, INSIG1, TXNIP, TMEM170B, FOXO3, BNIP3, DDIT3, SDHD, CDK10, ISCU, PTPA, AKAP12, CDKN1A, PPP2CB, PDCD4, PPP1R12A, TIMP1
